Paper: PMC7376098
Gene lists read by software from the paper's tables and supplementary files (Rummagene). Names were converted to human gene symbols, whatever the organism studied; row order is not kept.

Column: 41398_2020_930_MOESM1_ESM.docx-7-Gene
Caption: executive and verbal functioning, and Digit Symbol Substitution Test (DSST, psychomotor speed and sustained attention)**1**  Supplementary Information
Genes (17): BAG1, NPTN, YBX2, NFX1, SLC2A4, GRIA2, GPS2, MLXIPL, PRR30, PREB, TEX101, EIF5A, SRSF5, NEURL4, ABHD1, CHMP5, MDM4
